Paper: PMC11506651
Gene lists read by software from the paper's tables and supplementary files (Rummagene). Names were converted to human gene symbols, whatever the organism studied; row order is not kept.

Column: diseases-12-00234.nxml-Table_3-Gene
Genes (32): ALK, AMER1, ATM, AXIN2, BRAF, BRCA1, BRCA2, BRIP1, CDK12, EGFR, ERBB3, ERBB4, FAT1, FGFR2, FGFR3, LRP1B, MLH1, MSH2, MSH6, MTOR, NF1, NTRK3, PIK3CB, PIK3R1, PMS2, POLE, PPP2R1A, PTEN, RASA1, RET, RNF43, TSC1
